Paper: PMC6312402 (part 12 of 14)
Source: Rummagene, which extracts columns of genes from supplementary tables. Genes are given as human symbols even where the study used another organism, and not in the table's order.

Column: elife-41460-supp2.xlsx-UNA2_1-Symbol
Caption: in most cases more than 90% of bEXOmiRs were recovered upon EV fraction sequencing (**Supplementary file 2**)  Data from all sublibrary screens with bEXOmiR recovery rates
Genes (2293): CLDN19, CLMP, EXD2, SIGLEC11, SMIM2, OPN5, LRRN4CL, GBP7, NLGN4Y, ROPN1B, TP53TG3D, GRAPL, SPATA31A6, ZDHHC22, WFDC11, KRTAP4-3, KHDC3L, AOC1, TAAR2, OIT3, CIMIP4, PYHIN1, PIEZO2, TECTB, METTL21C, TCP11X1, TXNDC8, EGFL8, RNASE7, LSMEM2, KRTAP4-11, FAM124A, YIPF7, ETNPPL, ST8SIA4, PCDHB15, OOEP, MUC8, RUNDC3B, FAM25G, SPINT3, HCN4, CLEC9A, RPAIN, CACNG5, XPO5, NHS, RD3, MCOLN2, SBSPON, NPIPB8, USP17L19, FAM169A, SNTN, LAMC2, SLC52A1, KRTAP10-6, GUCA2B, GALNT3, DRC5, KCNS2, ART3, SEMA5B, IGFL1, CD8B, SUGCT, FBLN7, KRTAP9-6, ANKRD18A, CLCA4, FSTL4, LRTM1, KRTAP10-12, SLC6A11, CNBD1, CDCP2, LGR5, LOXL1, SEC14L6, LHFPL1, NBPF6, TM4SF19, SIDT1, MS4A6E, TC2N, KCNG1, CYYR1, SLAMF9, THSD7A, FNDC7, COL28A1, ANGPTL2, SDR42E2, CFAP100, KCNA6, GPR33, ATP6V0A1, SPINK13, EFCAB3, ITGA9, KCNK7, ERVV-2, NUTM2D, FGF19, NT5C3B, AGR3, PI3, CALML3, TMEM71, HMHB1, SLC5A7, ARSF, CHADL, PLPPR5, TRABD2A, RAET1L, SLC15A5, EFCAB8, SMR3B, LRRC43, KRTAP21-1, TMC2, CHAD, H3-7, ZNF66, YKT6, LIX1, LCE1B, PCDHB12, GDF5, SPRED3, STATH, MFSD2A, MBD3L5, SIPA1L2, COL6A5, RPSA2, ATP4B, OTOL1, EFR3B, FAM47A, AUTS2, MROH5, GPR152, ASAH2B, COL24A1, SHISA2, RD3L, AADACL3, PDZD9, KRTAP13-3, TIFAB, OLFML3, SBSN, TMEM35A, TDRD15, HCRTR2, MALRD1, PRH2, GPR78, ANKRD65, GRAMD1B, SIGLEC5, SPATA31A7, TMEM150C, SPANXN2, CDH6, LGR6, DCAF8, AGER, ZC3H12C, CAPN14, VCY1B, NXPE4, TMEM132E, CD1C, NPIPA5, IGFL3, S100A3, FAM47B, WFDC13, GBP4, GLIPR1, SLC6A12, EVPLL, LAD1, LRRC9, TMEM26, MCHR2, TRIML2, DOK7, CSMD2, GPR137B, PLAAT2, CIMIP2B, SPNS2, CACNG3, CD163, SEZ6L, SPRR2D, DIPK1C, SLC14A2, TTC29, LRRC4, VPREB1, NDST4, CCDC148, KANSL3, JCAD, TESC, KIAA0319, KRT25, SULT6B1, KRTAP8-1, NUDT11, COL27A1, ARL17B, TP53TG3B, SPANXB1, PRAMEF18, UNC5D, SLC44A3, LRRIQ4, UMODL1, SPATA31F1, TTC22, CCDC89, FPR2, MAMLD1, VWC2, FAM131B, FAM107A, DAPL1, GPR55, KRT83, FSD2, POTEG, HEPN1, CRB1, NME8, KRTAP1-3, TDRD10, TARM1, RTP2, PLEKHN1, GDF7, ADGRD2, STEAP4, MPPED1, CIMAP1B, EFEMP1, GALNT13, NTM, SLC6A13, KRTAP9-4, ADIG, TEX26, LRRC4C, LDLRAD2, CLEC1A, CNGA4, FCAR, BEND7, TRABD2B, FCRL6, CFC1B, INSYN2B, PLCXD1, SLC10A1, DOK6, TNMD, L1TD1, GGTLC3, PKDREJ, AMBN, TMEM132C, CNGB1, TGM4, PRICKLE2, GCNT3, ZG16, ADGRF1, NRG4, JSRP1, KCNU1, USP17L15, KRTAP9-7, KRTAP3-2, GALP, TRPM1, CFAP73, FAM216B, LRRC15, SLC35F1, NPBWR2, EIF2S3B, HTR3E, RNASE8, CPNE5, TMEM72, SFTPC, TPPP3, ATP12A, KCNK10, FXYD6, FCRLA, MS4A7, DOK5, TDRD1, MRC1, COL22A1, SLC10A6, POTEI, FUT5, GJB5, LSAMP, ZNF891, CD1E, SMCO3, ABHD16A, SERTM1, DYNLT5, CHST15, PDE6C, NXPH1, GPR157, ANKRD20A1, ZACN, A3GALT2, CALN1, DMRTC1, CDHR3, TSPAN2, COL11A2, TCHHL1, GDAP1L1, CGB2, TBATA, FCER2, GJE1, ASIC2, CATSPERQ, MAP3K20, KRTAP4-7, ZNF724, CGB1, ARL13A, SMCO1, ICOS, CLEC12B, SIRPB1, GPR101, RFPL4AL1, WFDC8, LCE1A, CACNG2, SDK2, CCDC27, ADGRL4, KRTAP17-1, NKX1-1, RPTN, TENM4, SNX7, ITGA1, MROH2A, VWA7, CNMD, SPATA31D1, EPDR1, RBFOX3, CSHL1, LMAN1L, IFNL1, KRTAP4-16, CST11, QRFPR, CLNK, OBP2B, WDR93, FMR1NB, CD300LD, GIMAP6, KNCN, EMB, PRAMEF7, OPN1LW, PATE3, CCDC179, GIMAP4, IFFO1, KLHDC7A, RASA4B, CSN3, GJA8, SUSD4, SHE, VMO1, CCDC60, PCDH7, SPDYE4, CCDC73, KRTAP23-1, SPRR4, SLC22A9, CCDC85A, RNASE13, KRTAP2-3, SOWAHC, RETNLB, IZUMO3, ADGRF3, HLA-E, ARHGEF33, GJB7, HCAR3, NUTM2G, C2CD4D, BTBD6, WFDC5, STOX2, GPR88, C1QTNF7, PLAC9, KCNK15, COL16A1, TEX13A, PEX5L, MAB21L2, PATE2, SHISAL2B, ACKR1, MUC19, AKR1C8, NRG3, NPVF, RXFP3, FAM151A, GPR32, FAM163B, MFSD6L, KCNE4, CFAP57, LCE1C, IGSF21, PCDHGA7, ADPGK, VEZT, CTAGE6, ALKAL2, YBX1, IQCF3, GJB4, CEP290, XKR4, FAM217A, FAT1, VN1R4, CCDC68, FAM25A, GPR20, NUTM2B, ITGAD, NIPAL1, C1QTNF1, PROKR1, PCDH15, BTBD18, ULBP3, TSPY4, SLCO1B1, SACK1C, MS4A12, LRRC55, CNTNAP3, CATSPER4, TMEM47, POM121L2, LCE1F, OTOA, SCGB2A2, EFHC1, LTBP2, CHRDL1, KRTAP29-1, MFAP5, OPTC, GSG1, RAB11A, ASIC5, ASIC4, CNBD2, SORCS2, SLC4A4, SOST, PRR9, RAB44, EXPH5, FAM167A, NYAP2, SUSD5, ARMC3, PIWIL2, SRGAP1, FANCD2OS, PYDC2, LCE2B, SLITRK6, ATP2C2, MS4A13, CIMIP2A, PRIMA1, CLDN10, NAT16, SIGLECL1, NIBAN3, OTOG, FAM184B, RIMBP3, CCHCR1, ANXA13, MLF2, CLMN, SLAMF8, GALR1, RGS1, RITA1, HGS, CLVS1, GNG5B, FHL5, IFNL4, LCE2C, PRR20A, LUZP2, KRTAP4-2, NDST3, KRTAP10-7, KCNT1, GGTLC1, PARM1, SFTA2, RSPH6A, BSND, MT1HL1, CIB4, GPR179, TREML4, KCNC1, NECAB2, POU2AF3, DYNAP, KRTAP10-1, EPYC, TCP11, ENTREP2, ZAR1L, HCAR2, TM4SF5, NPIPA2, RAET1G, MARVELD3, MUC6, RALA, LYPD1, AFF2, ANKRD66, GARIN4, VSTM2A, AARD, SERINC4, TMEM59L, NIPAL2, NXNL2, DSG3, OCSTAMP, GPANK1, PCDHB8, LACTBL1, SSTR4, FAM167B, KERA, MEGF6, NCBP2L, WDR38, FNDC9, OTOP1, PIGP, MROH2B, LHFPL7, ANO1, SCIMP, BPY2, HSBP1L1, IZUMO2, GPR6, RAD51AP2, TBC1D3C, GPR173, STRC, JAM2, IBSP, ANTXRL, NPIPA8, IGFL4, CLEC5A, MAP3K21, VWA5B1, PRR15, TNS3, TMEM225, B3GALNT1, PCDH20, MFAP2, DSC1, CCDC122, CTXN3, FTHL17, CMTM5, GTSF1L, PLGLB1, SPPL2C, GLIPR1L1, POTEM, EVA1C, NWD2, TTYH1, SLC17A2, FGF16, ERVW-1, TMEM210, PLAC8, KRT33A, LDOC1, KCNV2, HHATL, RIPPLY3, FAM221B, NPIPB15, USP17L21, GPR12, IZUMO1R, CD248, PCDHB5, FAM90A26, MARCO, CDHR5, F8A3, SCP2D1, PRAMEF26, SPANXD, EMILIN3, CSTL1, MGAT4C, LCE3E, SEMG1, NPIPB9, KRTAP10-3, CEMIP, IQCF5, NBPF20, NSG1, CATSPERZ, MTCL3, TCL1B, BRINP1, OPRPN, ERFE, TSPAN33, LRRC31, KRTAP10-5, SLC2A10, PXDNL, FCN1, TMEM140, TSPY1, SLC46A2, PATE4, LHFPL5, KCNJ9, CRTAM, NCMAP, PLEKHA6, CLDN25, EFNB3, SLC22A24, RPRML, PALMD, TLR5, SNAP91, REG3G, ERMN, NMS, CSNK2A3, LURAP1L, KLRC4, SPMIP9, IFI44, KRTAP25-1, TRPV5, LYZL4, SMTNL2, GPR62, SAMD7, HMSD, TGM6, DHRS7C, EDDM3A, CCDC74B, SAXO1, MRGPRX1, SLN, SLFN5, TMEM130, LYPD2, BRS3, MT4, TPSD1, TMEM270, TM4SF18, CDH23, HTR3D, CD300LB, SLCO1C1, FBLL1, NYAP1, SPANXC, TOR1AIP2, NETO1, NOX3, CAPSL, RIMBP3C, SEMA5A, TOGARAM2, DEUP1, KCNE5, SERPINE3, SMTNL1, GPR174, MT1M, TTLL8, CLDN22, SPINT4, KIAA1549L, PPIAL4A, TMEM229A, TSPAN7, CCER2, SPARCL1, CLDN20, KCNA2, KCNB2, GPR148, LRRC18, SAMD5, FIBCD1, PDE6A, VAT1L, DIO2, GPA33, P2RY10, BTNL8, DLGAP1, HTN1, MRGPRX3, ARL14EPL, ERLN, ZNF880, ORM1, LRRTM1, ANKRD30BL, LAMP5, PLEKHD1, MC3R, PLGLB2, CCDC39, CSH2, AFG2B, KRABD1, EMCN, KCNA5, KRTAP10-8, PRR21, THSD7B, HNRNPA2B1, ARRDC5, PDGFC, EFCAB13, KRTAP6-3, CLVS2, GARIN3, KIRREL3, TMEM215, MICA, CTAGE9, CCNP, LCE5A, SPRN, GRAMD2B, PRAMEF10, USP17L23, CTXN2, OPN1MW, SOBP, REP15, THSD1, CEND1, PKD1L1, SLC16A14, KPNA7, MPP4, FSHB, BMP3, ARHGAP36, NEURL1, TYW3, ARHGEF35, ZP4, VSTM2L, KLRC3, RGS8, PRG4, LDLRAD1, CC2D2B, LYZL6, LRR1, TEX28, SLC16A11, SCT, DPPA4, TMEM221, PENK, FILIP1, HIGD1C, SPTSSB, PBOV1, NPIPB4, XKRX, ZNF112, CLCN1, SLC6A17, USP17L20, SLC47A2, INSYN2A, NPY4R, PRAMEF4, SLC22A14, TBC1D3G, CATSPERT, STAM, AMELY, NUDT10, THSD4, MMD2, NXPE1, CCDC33, SMIM22, SLC52A3, EVC2, GJB3, SOSTDC1, FKBP1C, ASPN, SPMAP2L, SLC2A5, MRGPRG, EFCC1, GLB1L3, SERPINI2, COL25A1, ANGPTL5, PCDH9, TPRG1, LRRN4, KRT40, SMIM30, KCNA7, INSL5, TMEM40, CHODL, SDCBP, PCDHGA11, OGFRL1, SLC26A9, BEST3, REG1B, PRR23B, TCHH, SPRY3, PCDHGA12, TATDN1, PHLDB2, WWC3, HBM, CDC50B, UTS2B, KRTAP4-5, GALNT16, KCNAB1, NUPR2, C1QTNF8, RNASE9, FAT3, IFNLR1, LUZP4, SH2D7, LCE2A, GIP, SHISA9, BMP15, DNAAF6, LRRN1, SLC22A7, XKR6, PRB2, CNTFR, LCE6A, ORM2, HLA-DOA, TSPAN19, CDH9, TMEM79, VN1R2, CDSN, KCNK16, CACNA1E, BSPH1, TTLL9, EFCAB10, GSG1L, TMEM100, VSTM1, SPOCK3, PCDH12, HEPHL1, SLC6A15, NIPAL4, KRTAP22-1, KCNJ14, LCNL1, TXLNB, CBLN2, GPR82, ARPP21, PPP1R21, SLC9C2, CFAP46, LARGE1, RTL4, MUC13, SLC44A4, ITLN2, NUTM2E, OXGR1, PRR23D1, MICB, RGMA, PSORS1C1, GBP3, KCNG4, R3HDML, MEDAG, KRT80, DAW1, SH3TC2, LRRC72, KRTAP4-8, PHGR1, MYOF, VWA3B, BANK1, MATN3, NXPH2, TRHR, CCDC166, ZP1, SPATA12, MVB12B, GALNT14, NKAIN1, MUC21, CLDN16, PROM2, GJA10, CABP7, RHBDL2, EFS, MORN5, SLC5A10, PLSCR4, CD177, NLRP8, PDCD1LG2, NEGR1, PCDH11X, CTAGE4, DMP1, MAB21L3, FRG2C, CLEC18C, CSRNP3, GPR17, LRRC73, TMEM61, HNRNPDL, TNIP3, EPS8L3, KRT75, KRTAP9-1, NID2, OOSP2, EML1, IFNE, TAC4, SPACA4, PRAMEF20, KCNJ2, IFIT5, LYPD5, CCDC177, TMEM95, KRTAP21-3, KRTAP9-2, SLC22A13, BEST1, PCDHB16, GBP6, CLEC4E, KRTAP15-1, ENKUR, TREML1, CLEC2A, UMAD1, AQP12B, FAM135B, MYEOV, WDR97, CYS1, NSUN7, CCDC178, HORMAD2, FAM24A, GPR87, SPATA4, INSL6, CD8A, TMEM212, GPR150, KRTAP26-1, COL21A1, KRTAP5-6, LINGO4, EPSTI1, CMTM3, MC4R, CYP2D7, PCDHB14, ZSWIM3, GAPT, ROBO4, CD274, VCX2, VWA5B2, GPR83, GJD4, SIRPB2, ARSI, MT1B, POF1B, POM121L12, RXFP2, DCAF4L2, VWA2, TM4SF4, KRTAP2-2, TMEM229B, ADAMTSL2, SLC45A2, CDH22, CTAGE8, DYDC1, TMEM233, COL13A1, KRTAP4-12, PRAMEF8, PRAP1, LRRC38, PSG8, NUTM2F, SPATA6L, COL8A2, STH, ZNF525, DRAXIN, NNAT, PLSCR2, HIGD1B, KRTAP24-1, WDFY4, GIMAP7, TBC1D26, RLN3, KRTAP19-8, GBP1, GARIN1B, AGAP4, OTOGL, LRRIQ1, GPR171, CLEC14A, CALCRL, AGRP, GUCA1C, KCNV1, COA7, RTL3, RSPH14, NPBWR1, FRG2, LRRTM3, B3GALT2, ZPBP2, SLITRK2, UTS2, LZTS3, POTEC, WDR88, DUOX1, ADGRL2, NMUR2, FXYD5, LCE3A, CCDC182, CLDN24, POTEH, NPPA, TRPC7, SIRPG, GPR183, SPEF2, SRL, ANKFN1, CCDC160, SPMAP2, PLPPR1, PATJ, CACNG6, CGAS, ERVMER34-1, SPRR2F, CRISP3, FIGN, STAC2, RSRC2, TBC1D3B, RUMY3, HYDIN, TENM2, FTCDNL1, MUC7, SYDE1, SCGN, CMTM8, PROK1, CRACDL, ARSH, GPR176, VSTM5, HS3ST6, WAC, DCDC1, STX5, BOD1L2, GSDMA, PTCHD4, FAM9C, AQP4, LRRC53, ADGRE1, DBF4B, ZNF728, ANKS4B, LACC1, TMEM244, TREM2, KRTAP19-2, RIIAD1, KRTAP19-6, DLEU7, RASGEF1B, KRTAP3-1, CCDC149, COL8A1, CLDN2, SSC5D, RSPH10B2, FAM86B1, GYG2, NKAPL, CNFN, PCDHB11, RHNO1, UCMA, SLC4A9, CLEC18A, CADM3, FAM133A, KRTAP9-8, HP, GOLGA6L9, HS3ST4, FAM156A, GAREM1, NPIPB6, CCDC38, SDK1, IFNK, AADACL4, NPS, KRTAP19-4, ARHGAP42, USP17L13, SYNDIG1L, PILRB, LRRC30, CALHM4, LGI3, NTN4, TEX36, ODAM, GPR15, SAPCD1, CD6, PSG7, CABP5, PSG3, TTLL6, NPIPB7, SLFNL1, FUT2, SPAM1, KRTAP10-10, IMPG1, SPINK14, KLRF2, IQCJ, TP53TG3, RHCG, PRPH2, SPACA1, GAL3ST3, SPATA31A1, SLURP1, FGFBP2, GTPBP6, PRAMEF1, KCNA3, TMEM178B, AMER3, CCDC54, PCDH8, KRTAP12-2, CLRN3, ENPP5, SLC35G6, SLC22A31, SPATA31A5, LRATD1, RUNDC3A, SLC34A1, IQCF2, LRRC36, TMEM222, TBC1D10A, ITIH5, TEKTL1, TMC1, CNGB3, SMOC2, INTS2, PRLH, USP17L10, MS4A5, PCDHB10, SLC18A3, TEDDM1, ZNF738, ST6GALNAC2, SPACA7, MC5R, NWD1, PSAPL1, SUN5, CLUL1, RETREG1, KRTAP12-3, MIA, CDH10, TNFRSF13B, GALNT9, NHERF4, ADGRG7, ANO2, PARP8, GPR22, CDH20, SLC12A8, CLRN1, DTNA, LRRC3C, MFAP4, SLC24A4, ASPDH, UNC93A, CALML6, VTA1, SLC28A1, FAM50B, KRT222, SCRG1, PSG2, AMY1B, CDC20B, PCDH10, PTGES3L, SLC26A8, SIGLEC15, DRC11, UNC5C, RPE65, DRC1, CCDC83, RNASE11, CYP26C1, HMCN2, SMIM23, KRTAP5-10, KCNK18, XIRP2, MRGPRE, GREM1, ANHX, WDR86, ODF4, LCE4A, MCHR1, GPR42, PCDH18, MORC1, FAM13C, MYCT1, ZNF727, COLEC10, GPR139, SLC14A1, CLEC4G, TMCO5A, GRXCR1, PSG4, GPHRB, NGRN, GP2, CRYBG3, KRTAP10-4, TBC1D10C, OCM2, MEGF11, KCNK17, TMEM232, FAM3A, CSH1, SPRR1A, LRRD1, VCY, SLC35G3, ASPG, NPY5R, SPATA32, LCE1D, GIPC2, URAD, LEMD1, TBC1D28, FAM174B, ATP13A4, CES4A, PCP4L1, SIGLEC14, SAMD9L, GREB1L, CLEC19A, KCNG2, KLB, FAM180A, GPHA2, CNTN2, NRXN1, TMEM255B, DPPA3, GPR37L1, CLEC1B, SACK1E, NDNF, TMEM207, ST8SIA1, PTCHD1, SLC6A18, LCE1E, ZNF732, SERTAD4, GASK1B, LGALS7B, F8A1, SPMIP11, SERPINB11, SMIM21, CRLF2, FAM186A, CCDC183, TMEM202, KRTAP11-1, AFAP1L1, SERPINA10, AQP9, SNED1, TMEM139, GPR39, PCDHGA5, TMEM125, LDLRAD4, GPM6A, MS4A8, SHC3, DNAAF1, GJD2, RS1, KCNC2, GOLGA6L10, PRAMEF17, CCDC144A, IFNL2, SLC9A4, CST9L, PRAMEF12, RGR, ANKRD34C, EVC, ABI3, CCDC42, FAM149A, ATP1B4, SH2D4A, FAM25C, SYTL4, RGS13, KRT72, TP53TG5, SLC17A9, KANSL1, RASAL1, DNAI3, LYVE1, FAM181A, IPCEF1, ACP7, CRHR1, OLFML2B, TRMT9B, SHISA3, ZFAND1, CCBE1, FAM186B, NMUR1, COL17A1, GPC5, TMEM31, ZC2HC1B, NCR2, MLANA, LOXHD1, GRXCR2, NTN5, FDCSP, CRMP1, BPY2C, RAB27B, FLRT3, CLDN18, KRTAP4-1, LRRC52, ITPRIPL1, CILP, CMKLR2, HCAR1, SELL, MAGEL2, DPY19L2, MYMK, WNT7A, TTC39C, CAPS2, ANXA8L1, LGALS9B, NPFFR2, TRPC6, SPESP1, GKN2, TAGLN3, CEMP1, MRGPRX4, CNNM1, TMEM108, SPATS1, RTP1, TAAR8, TAC3, KRT28, KANK4, CLEC7A, RNASE12, FAM86B2, CLRN2, ALOXE3, FCAMR, TRARG1, MBOAT4, PLEKHG1, CD200, EDN3, ADGRE3, COL9A1, KRTAP4-6, POTEJ, NAALADL2, OCM, ZMYND15, DLGAP2, TAAR6, CLEC3A, ABHD12B, ODF1, TM4SF20, TRAF3IP2, CCDC158, PCNX2, WFDC10B, PCDHGA9, CIAO2B, TMEM132D, KCNJ16, MYCBPAP, BRINP2, F2RL2, SFTPA2, UCN3, PRAMEF15, CRISP1, TWIST2, PILRA, ADGRG6, FSBP, LYPD6, UPK1B, PLPP4, PMCH, APCDD1, FUT6, LRFN2, SLC38A6, MCTP2, FAT4, PGPEP1L, ERICH6, SLC51B, TIGIT, WSCD2, FPR3, PRLHR, TOPAZ1, TMEM255A, SPANXN5, BOC, SERPINA11, CHMP4C, TSPY8, MINAR2, TCP11X2, PCDHGA2, KPRP, CDRT15L2, SLC24A5, GUCA2A, CATSPERB, SLC28A2, PRB1, PNOC, EPPIN, CHST9, PRR15L, GFRA2, TMEM82, GAB4, GPR61, NPIPA7, SGSM1, CALHM2, KRTAP1-5, MIA2, QRFP, HEATR4, KRTAP13-1, PTH2, BTBD16, MSMB, OXER1, NBPF11, CDRT15, PRAMEF22, TRO, CCSER1, PCDH11Y, KLHL35, OSGIN1, ITGB6, TTC34, OTOR, KRTAP5-4, GPR143, ALKAL1, NHSL1, ARMCX4, FGL2, HLA-DPA1, LACRT, ADGRF5, NXPE2, NPIPB3, ANGPTL7, CRCT1, KRT74, TGM5, KCNA10, SPACA5, GFRA4, TRIM49C, PRAMEF14, AJAP1, LGALS14, NSG2, GDF2, SEMA6D, CLPSL1, FAM163A, PPP1R3E, GPR149, DXO, KRTAP19-1, SYNPO2, SCGB1D2, IGFBPL1, ACTL9, CNTNAP5, ANKRD30B, NKD1, LCE3C, PRDM11, MANSC4, KCNK4, CSN1S1, F13B, SLC22A25, PRR23D2, KRTAP5-7, PRAMEF2, ABCG8, LRCH2, ATP10A, CTAGE15, CIMAP1C, APOBEC3H, ANKUB1, LRRC3, SCGB1C1, MUCL3, PF4V1, GPRC5D, TMEM278, IGLON5, KRTAP1-1, NPY1R, GPR52, KRTAP5-11, ABI3BP, KRTAP13-4, ANKRD61, CRHR2, PLET1, ABCG5, SDIM1, NBPF12, PRM1, GCNT7, THEMIS, MSMP, AKR7L, POTEB, PSG5, COL10A1, OPN4, P2RY6, RGS7BP, SCN7A, ENTPD2, CBR3, MBD3L4, PGAP4, SLC17A4, ACTL10, PCDHB6, PHLDA3, CABP2, PRR23C, FYTTD1, RXFP1, CABP4, NHSL2, BICDL2, FCN3, ANGPT4, LGALS9C, NIM1K, PROKR2, FAM111B, VHLL, HS3ST2, CEP112, SYNGAP1, CLDN17, TACSTD2, P2RY4, LRRC14B, TMEM174, KLRB1, KRTAP22-2, BTBD17, CBLN4, MUC22, LRRC17, SPANXA1, NRXN3, KCNJ10, PSG11, TMEM252, GPR27, SLC5A8, INTS7, UNC80, MRGPRD, TMEM89, MROH9, LCE3D, GJC2, AMOT, HTR3C, FUT7, TMEM132B, ZBBX, CCDC152, MYZAP, COL6A6, PASD1, CD244, ZP2, FAM156B, CCDC170, SLC5A4, DYDC2, C1QTNF2, ST8SIA2, MEI4, SCGB3A2, LRRC66, RCAN2, TMEM52B, CD200R1L, HYAL4, NREP, CD300LF, SLCO3A1, KRTAP20-1, SCX, GFOD2, RBMXL3, ASXL3, GOT1L1, SMIM9, OOSP1, ZDHHC11B, GHRL, CACNG8, ESM1, RAET1E, NCKAP5, CST9, DTHD1, CLEC12A, MAMDC2, TMC3, OBP2A, SLC17A1, BMP10, PIRT, TMEM240, CGB8, TBC1D10B, KRT82, RETN, MLN, KRTAP1-4, CFAP47, TSPY2, SLC39A12, GLDN, SLC22A12, CALCB, EPGN, SLC22A2, SMR3A, ZNF487, ACOD1, CEP126, EBLN1, ACRV1, SYT7, PCDHGA8, LYPD6B, HHIP, GPR21, AREG, PRAMEF6, KRTAP4-9, NKAIN4, RNASE10, SLC2A7, TSPAN16, VPS4B, PSORS1C2, ENTPD3, RLN1, RFTN2, ITIH2, ANKRD53, MS4A18, SPRR2B, NLRP9, PRND, PRRG4, LGI4, AMTN, TRIM49D1, KRT35, CASTOR2, TSPYL6, ERVV-1, DUOXA2, KRTAP27-1, TRAPPC3L, SLC35F4, FAM9A, ADGRF4, TAAR9, OPALIN, COLEC12, SERPINA9, PLXDC2, ARL10, FAM187A, XKR7, FAM187B, SPATA3, HMGCLL1, KRT81, AQP12A, PLK5, ERICH2, KRTAP20-4, KRTDAP, GPR25, IQCF6, KRTAP3-3, ANKRD62, ANKRD2, USH2A, ZNG1F, SPATA16, WFDC12, PRCD, TGFBR3, SLC5A9, GPRIN3, NKAIN2, NANOS3, RPEL1, CRIP1, RWDD3, LCE2D, WFDC6, NLRP11, KRTAP19-3, SLC22A16, LHFPL4, KLRD1, SMLR1, FXYD3, B3GAT2, MFAP3, KCNF1, AKNAD1, CATSPERH, NT5DC4, KRTAP2-1, PLEKHG4B, LRRTM2, SPANXN4, FCRL5, TGM7, ABCA10, ABCC11, TMCO2, TLR10, CEBPZOS, KRTAP13-2, TEX13B, TBC1D3H, PTCHD3, INSL4, TMEM200A, PCDH19, TUSC1, GDF10, RAB11B, PCDHGC5, CCM2L, NPPC, TMEM196, MS4A15, SCGB1D4, PRR23A, TSPY3, TMEM150B, SYCE3, TMEM179, COL20A1, P2RY8, WBP2NL, SPDYE1, HHIPL1, BMPER, PRRG3, PCDHGB1, CALB2, ART4, KRTAP20-2, CBLN1, CDH7, WNT5A, ATP13A5, OTOS, LGALS4, P2RX2, ABHD16B, SPANXA2, LRRC37A, PDCD6IP, LELP1, ENTHD1, CALML5, SHISA6, FCRL3, RASSF6, NECAB1, RPP21, BEND4, SPDYE2B, NPIPB11, BTNL2, KRTAP12-4, VSTM2B, HHLA1, SMIM18, OSTN, MLIP, ROPN1, PLSCR5, ANKRD29, SLC36A2, ZNF879, WFDC1, THUMPD2, KRTAP10-2, RGS21, SLFN12, ANKRD18B, SLC13A4, MS4A10, UST, SPRR3, DCDC2C, KRT26, ERICH6B, SCGB1D1, FNDC1, ADGB, FREM2, POLR2M, PALM2AKAP2, FGF12, RAB27A, KRTAP19-7, TMEM247, DNAAF11, MS4A4E, AQP5, SPANXN3, DYTN, CD300C, DTNBP1, SPATS2L, HS6ST2, KCNJ13, ABCB5, PLD5, CLXN, MAGIX, WWC1, PRAMEF13, RUFY4, CCDC172, TSPO2, KRT85, ITPRID1, SCEL, BRINP3, TSEN15, FAM177B, GPRIN2, ARHGEF26, KRT77, TRPM2, MEPE, KCNT2, MARVELD2, LGALS16, SLC39A2, ISM2, AGO2, GJA4, CCDC175, UNC5A, TSG101, PRAC1, HCRTR1, JAKMIP2, CRISP2, ADCYAP1R1, KCNIP4, TMEM114, KIAA1671, CD163L1, PSG9, TMEM119, IQCF1, KRT23, KRTAP20-3, ZCCHC12, TSPAN1, SYNDIG1, SCGB2B2, TPRX2, FNDC8, VIT, NKAIN3, DDIT4L, ANKDD1B, NBPF8, OCA2, FXYD4, ZSCAN5C, BEAN1, ZNF492, MCOLN3, SPATA31E1, SPANXN1, GASK1A, ITGA11, CCDC163, USP17L18, KRTAP5-8, WDR17, RIMBP3B, DSEL, CHST8, EFCAB9, FAT2, PLEKHG7, RSPO4, DRC2, SLCO5A1, VTCN1, SLC5A11, FRRS1L, TMEM236, SLFN12L, OTUD6A, KIAA0408, SPATA31A3, TMEM239, GJB6, KRTAP10-11, GLIPR1L2, USP17L17, NPFFR1, TMIE, GPC4, CER1, OVOL3, TMEM213, SLC16A12, CALHM6, MPEG1, RXFP4, NALF2, FAM81B, MINDY4B, GPM6B, ENAM, STMND1, CIBAR2, SRRM4, MYO15B, CLEC4C, FAM9B, PRAMEF5, GPR4, WFDC9, SHISAL1, CIMAP1A, GNG13, SLC36A3, GPR151, SPRR2A, IFNA4, OPN1MW2, TBC1D21, KRTAP6-1, P2RY14, TENM3, VWC2L, CRHBP, STAC, ADGRG2, KRTAP21-2, HIGD2B, CFC1, SLITRK4, CNGA2, KRT36, NECTIN4, FAM162B, EDRF1, MS4A14, GBP5, SLC45A1, PDZK1IP1, SCHIP1, KRTAP2-4, TEX38, A4GNT, ENO4, NLGN4X, CLDN1, TMEM200C, IFNL3, HCN1, MBD3L3, FRG2B, MBD3L2, PCDHB4, KRTAP19-5, SLC5A1, KRT38, KRTAP16-1, OLFML1, CCER1, CIPC, ELFN2, CYRIA, LXN, FCRL1, LRRC10B, PABPC1L2A, MDGA2, CRTAC1, LYPD8, CACNG7, RAB35, DDTL, PRAMEF19, PRAMEF11, TDRD12, CRNN, CLEC17A, MMRN1, FAM47C, RAN, CFAP221, TMEM151A, AQP7, TSPAN11, USP17L11, SLC5A2, KLHDC9, KIAA1217, HLA-DPB1, PSG6, GAP43, CSN2, CGB7, CACNG4, WFDC10A, SLITRK3, PPP1R37, LHFPL3, RIBC2, LMNTD1, LRRC75A, FAM81A, PCDHGA4, SLC15A1, KRTAP4-4, LRRC19, XAGE2, NRXN2, TBC1D9, NELL1, DSPP, CCN4, GMNC, REG3A, SNURF, OCLN, LIMCH1, ACCSL, NLRP13, CRACD, CCDC63, GARIN5B, IFNA1, ACMSD, SERPINB12, FABP12, GPR142, WFDC3, RFLNA, ZAN, TMEM45B, DICER1, HRCT1, KIAA1755, CFAP144, BMP5, RGS22, AGAP9, TAAR5, ANO4, ANKRD36C, SMPD3, SLITRK1, TMEM37, KRTAP5-5, KRTAP12-1, ITGB8, SASH3, P2RX3, LRRC3B, SHCBP1L, DROSHA, SAMD3, CCDC110, TMEM171, VAMP7, LYPD4, FCN2
